Paper: PMC8001160
Gene lists read by software from the paper's tables and supplementary files (Rummagene). Names were converted to human gene symbols, whatever the organism studied; row order is not kept.

Column: antioxidants-10-00378.nxml--Post
Caption: ARE enzymes were investigated in the present study by qPCR in VL muscle biopsies (**Table 1**)  Primer sequences for qPCR analysis and resulting changes in gene transcriptionPrimerCATGCLC1GPX1GSNORGSRGSTK1HOMX1NQO1NQO2NRF2SOD2TXNTXNRD1
Genes (10): SOD2, GPX1, NQO2, GSTK1, GSR, ADH5, TXNRD1, CAT, NQO1, TXN
